Paper: PMC5411687
Source: Rummagene, which extracts columns of genes from supplementary tables. Genes are given as human symbols even where the study used another organism, and not in the table's order.

Column: AminMCS001719.nxml--Gene
Caption: and the roles of many of these have been extensively characterized and reviewed elsewhere (**Table 1**)  Subtype distribution of the most mutated genes in diffuse large B-cell lymphoma (DLBCL) (see also Fig. 1)KMT2DCREBBPPIM1TP53B2MTNFAIP3GNA13MYD88MEF2BTNFRSF14SOCS1CD79BCARD11BCL2EP300PRDM1EZH2CD58
Genes (18): CARD11 KMT2D CREBBP TNFRSF14 EP300 MYD88 TP53 CD79B PIM1 EZH2 GNA13 TNFAIP3 MEF2B SOCS1 B2M BCL2 PRDM1 CD58
